Source: Rummagene, which extracts columns of genes from supplementary tables. Genes are given as human symbols even where the study used another organism, and not in the table's order.

Genes (35): CAND1 BACH1 CXCR4 PNN UBN1 BDNF TRAF6 RAG1 ZFP36L1 NTF3 NOD1 ZEB2 AKAP9 NKTR BHLHE40 AHR PRLR SLC30A1 ENC1 MRTFA HLCS FSTL5 VCPIP1 MSH6 SLC8A3 CILP DLL1 KMT2C FSHR GPR149 ECEL1 MT-ND2 SLC8A1 BMP2 NGF
Column: pone.0118199.s079.doc-0-Gene
Caption: of informative characters (e.g. mean parsimony-informative characters per gene = 463.8; range = 210–1161; **S6 Table**)  Length (in base pairs) and number of parsimony-informative characters for each of the 46 genes.Length and number of parsimony-informative characters for each of the 46 genes used in the analyses of squamate phylogeny. The first 44 genes are listed alphabetically, whereas the last 2 genes listed are new to this study (relative to ref. [10]).(DOC)  Click here for additional data file

Paper: PMC4372529
